Gene lists read by software from the paper's tables and supplementary files (Rummagene). Names were converted to human gene symbols, whatever the organism studied; row order is not kept.

Genes (8): NOS3, CACNA1A, APOE, BDNF, NGB, GRIN2A, SLC17A7, CACNA1E
Column: cnc-02-26.nxml-Table_1-Gene_ID
Caption: APOE genotypes as concussion risk factors are still in progress. Several studies (e.g., see **Table 1**)  Genetic factors in concussion risk and outcomeAPOEGRIN2ACACNA1ACACNA1ESLC17A7BDNFNOS3NGB

Paper: PMC6096436
